Paper: PMC8602831
Source: Rummagene, which extracts columns of genes from supplementary tables. Genes are given as human symbols even where the study used another organism, and not in the table's order.

Column: DataSheet_1.docx-2-Gene_name
Caption: timepoint for the evaluation of canonical pathways and enrichment of diseases and functions ( **Tables S1**)  Click here for additional data file
Genes (9): SPP1, CXCL11, CXCL9, CXCL10, IL21, CCL24, IL12B, IFNG, CCL5
